Gene lists read by software from the paper's tables and supplementary files (Rummagene). Names were converted to human gene symbols, whatever the organism studied; row order is not kept.

Genes (15): S100A4 S100A12 S100A5 S100A10 S100A1 S100A11 S100A2 S100P S100A9 S100A8 S100A6 S100A7 S100A3 S100A13 S100B
Column: v1.xml-Table_1-Protein

Paper: PMC2926197
